Paper: PMC10602306
Gene lists read by software from the paper's tables and supplementary files (Rummagene). Names were converted to human gene symbols, whatever the organism studied; row order is not kept.

Column: ppat.1011703.s001.xlsx-D2-CL1-FeatureID
Caption: (PBMCs). The detailed list of differentially expressed genes for each cluster is shown in **S1 Table**  List of differentially expressed genes in each cell cluster in the single cell RNA-sequencing.(XLSX)  Click here for additional data file
Genes (47): IFNGR2, CCR1, MARCKS, MPEG1, SPP1, ITGB2, CD14, RSAD2, CCL2, S100A8, NCF1, MT1X, HBA1, HBA2, MARCHF1, IDO1, MT1G, RNASET2, LYZ, LAPTM5, LPAR6, MT1H, VCAN, C3AR1, IL1RN, SLC25A37, GRINA, ATF5, NINJ1, FCN1, TFEC, NFKBIA, PIK3AP1, SERPING1, TNFAIP2, COXFA4L3, CCL8, APOL3, LILRB1, BACH1, TNFAIP6, ANPEP, GK, SLAMF7, HBB, JAK2, S100A9

Column: ppat.1011703.s001.xlsx-D2-CL1-FeatureName
Genes (47): HBA1, MARCKS, PIK3AP1, LILRB1, IDO1, NINJ1, SERPING1, HBB, ITGB2, TNFAIP2, HBA2, BACH1, RNASET2, GK, ANPEP, S100A8, VCAN, ATF5, LYZ, MT1H, FCN1, MT1G, S100A9, CCL2, CD14, SLC25A37, NCF1, IL1RN, MT1X, JAK2, RSAD2, MPEG1, SOD2, IFNGR2, CCR1, SLAMF7, TNFAIP6, SPP1, NFKBIA, TFEC, LAPTM5, COXFA4L3, LPAR6, APOL3, C3AR1, GRINA, CCL8

Column: ppat.1011703.s001.xlsx-D2-CL2-FeatureID; ppat.1011703.s001.xlsx-D2-CL2-FeatureName
Genes (49): ATOX1, S100A8, IFI30, ATP6V0B, CTSL, HLA-DMA, CTSD, PRDX1, LYZ, CCL8, PSAP, CD63, TMEM176B, GRN, IDO1, CD68, CAPG, NPC2, TSPO, MAFB, TALDO1, CYBA, CCR1, CBR1, LILRB4, PILRA, CST3, GPX4, ATP6V1F, LGALS3, TYMP, BRI3, AKR1A1, FCN1, FTL, CTSB, CCL2, IFI27, TIMP2, IGSF6, TIMP1, MACROH2A1, S100A9, CD14, CTSH, CYBB, ANXA2, CSTB, CTSZ

Column: ppat.1011703.s001.xlsx-D2-CL3-FeatureID
Genes (48): MYL12A, NKG7, ARHGDIB, PLAC8, STK17A, CCL5, IFITM1, IL2RG, SAMD3, UTRN, MRPS6, CEBPD, ODF2L, IL32, EVL, KLRB1, RAC2, RORA, CCDC85B, CMC1, GZMA, CST7, PRF1, APOBEC3G, HOPX, CD69, CTSW, GNLY, CD38, CHST12, FGFBP2, SYNE2, CD247, PYHIN1, SEPTIN7, LIMD2, KLRD1, LYST, ARPC5L, ALOX5AP, GZMB, PLAAT4, SH2D2A, HCST, RAP1B, TLE5, GNPTAB, XCL2

Column: ppat.1011703.s001.xlsx-D2-CL3-FeatureName
Genes (47): LIMD2, MYL12A, ODF2L, CD247, GNLY, XCL2, TLE5, LYST, PRF1, CD38, PYHIN1, ARPC5L, RAC2, UTRN, PLAC8, NKG7, IFITM1, KLRD1, IL2RG, SYNE2, GNPTAB, FGFBP2, RAP1B, CCDC85B, SH2D2A, RORA, STK17A, MRPS6, GZMB, ALOX5AP, GZMA, ARHGDIB, APOBEC3G, CCL5, CST7, PLAAT4, CD69, CMC1, HOPX, SAMD3, CHST12, HCST, IL32, CEBPD, KLRB1, CTSW, EVL

Column: ppat.1011703.s001.xlsx-D2-CL4-FeatureID
Genes (48): UTRN, TRIM22, GIMAP7, ODF2L, XCL2, IL2RG, CCL5, ALOX5AP, CD38, CLEC2B, GNLY, ARPC5L, SH2D2A, PLAC8, SYNE2, PRF1, IL32, PYHIN1, LIMD2, CHST12, CST7, GNPTAB, KLRD1, GZMB, CD247, GIMAP1, SAMD3, OASL, GZMA, PLAAT4, APOBEC3G, CD69, STK17A, EVL, SEPTIN7, LYST, YPEL3, PPP2R5C, CCDC85B, HOPX, KLRB1, RORA, CEBPD, CMC1, CTSW, ANXA1, FGFBP2, NKG7

Column: ppat.1011703.s001.xlsx-D2-CL4-FeatureName
Genes (47): APOBEC3G, CMC1, GNLY, IL2RG, GIMAP1, PYHIN1, PLAAT4, YPEL3, XCL2, CTSW, CHST12, HOPX, GNPTAB, ODF2L, CCL5, CCDC85B, OASL, UTRN, GZMA, ANXA1, SAMD3, LYST, SH2D2A, PPP2R5C, KLRD1, RORA, KLRB1, TRIM22, GZMB, GIMAP7, NKG7, EVL, ALOX5AP, CD38, PRF1, CST7, FGFBP2, SYNE2, STK17A, IL32, CEBPD, CLEC2B, ARPC5L, CD69, PLAC8, LIMD2, CD247

Column: ppat.1011703.s001.xlsx-D2-CL5-FeatureID
Genes (48): CD2, RPS18, RPL13, CD3D, RPS15A, RPL11, PABPC1, RPS27A, NOP53, RPS3, RPS3A, CD3E, RPL36A, RPL32, LDHB, C12orf57, GIMAP7, RPL34, RPS13, RPL10A, RPS8, RPL22, IKZF1, EEF1B2, RPS25, RPL30, SELL, RPS5, RIPOR2, RPS2, KLF2, RPL5, CCR7, RPS21, RPS6, RPL4, RPS4X, LTB, RPL29, RPSA, RPS4Y1, RPL13A, RPL3, RPL9, RPS12, IL7R, RPL18A, RPLP0

Column: ppat.1011703.s001.xlsx-D2-CL5-FeatureName
Genes (49): RPS6, SELL, LDHB, GIMAP7, CD2, RPL3, CD3D, RPS2, RPSA, EEF1B2, RPS5, RPL13A, RPL34, RPS3A, PABPC1, RPL22, RPL18A, RPS15A, RPL13, NOP53, RPL30, RPS8, RPL29, RPS12, CD3E, IL7R, RPL36A, C12orf57, RPS3, RPS4X, RPLP0, RPL4, IKZF1, RIPOR2, LTB, RPS25, CCR7, RPL9, RPS13, RPS27A, RPS21, KLF2, RPS4Y1, RPL5, RPL10A, RPS18, NCOR2, RPL11, RPL32

Column: ppat.1011703.s001.xlsx-D2-CL6-FeatureID; ppat.1011703.s001.xlsx-D2-CL6-FeatureName
Genes (42): RPL7A, FABP5, SELL, CLEC2D, RPS23, CD83, HSPD1, RPL18A, RPS6, RPLP1, RPL23A, HERPUD1, RAN, RPL10A, JCHAIN, BCL11A, RPL4, HMGN1, RPS8, HNRNPA1, RPS18, RPL13A, RPLP0, RPL37A, CD37, RPL19, RPL5, RPL35, RPL36A, CCR7, MS4A1, NUCLEOLIN, RPS5, RPL13, NPM1, HSPE1, EEF1B2, COX5A, RPSA, CD79A, HSP90AB1, RPL8

Column: ppat.1011703.s001.xlsx-D2-CL7-FeatureID; ppat.1011703.s001.xlsx-D2-CL7-FeatureName
Genes (50): CXCL11, CTSL, CXCL16, CTSC, ATP6V1B2, FTH1, LST1, WARS1, S100A11, SPI1, MBD2, ATG3, RHOG, CCL3, CCL4L2, TNFSF10, CD83, KLF6, MS4A7, GBP1, CLEC7A, CMTM6, COTL1, CCL4, RASGEF1B, ITGAX, APOBEC3A, SLC31A2, CD40, VAMP5, IL1RN, C1QB, MSR1, RNH1, SERPINA1, NAMPT, FCGR1A, ATF3, RGS10, AIF1, BCL2A1, HLA-DPA1, CALHM6, C3AR1, ANXA5, VMO1, FCGR3A, CXCL10, ATP1B3, TNFAIP6

Column: ppat.1011703.s001.xlsx-D2-CL8-FeatureID; ppat.1011703.s001.xlsx-D2-CL8-FeatureName
Genes (49): S100A8, ARPC5, RSAD2, RPL24, COX5B, LAPTM5, RBM8A, S100A10, ISG15, RPS27A, S100A6, RPL14, XCL2, SERP1, GLUL, TMEM50A, CMPK2, TMSB10, TXNIP, MNDA, GNG5, WIPF1, IFI44, S100A11, VAMP8, RPL22, OST4, TAGLN2, WASF2, H3-3A, S100A4, SH3BGRL3, RPS7, EFHD2, STAT1, SLC8A1, FCER1G, RPL5, RPL32, CDC42, PARK7, CCR1, CD2, TMA7, CTSS, RPL11, ATP6V0B, RPS8, CAPG

Column: ppat.1011703.s001.xlsx-D2-CL9-FeatureID
Genes (47): RIPOR2, ARHGDIB, KLF2, RPL30, RPS29, RPS4X, RAC2, RPS18, RORA, FXYD5, RPSA, RPS12, CD2, RPS10, GIMAP4, GIMAP7, TLE5, RPL36A, ODF2L, RPS25, RPLP0, IL32, IKZF1, RPL3, CD3D, RPS4Y1, MZT2B, LTB, SYNE2, CLEC2D, RPL13, RPL31, SELL, PPP2R5C, RPS3, RPL32, RPS27A, RPS15A, IL7R, RPL14, RPL35A, CD3E, LDHB, RPL34, RPL10A, RPL39, C12orf57

Column: ppat.1011703.s001.xlsx-D2-CL9-FeatureName
Genes (48): LDHB, RPL34, RPS15A, RPL10A, RPL30, KLF2, RPS10, NCOR2, CD3D, SELL, RPS29, IL32, GIMAP4, RPS27A, TLE5, RPL3, RORA, MZT2B, RPL32, RPS3, LTB, RPL13, IL7R, RPS25, RPSA, RPS12, RPL31, RPL39, C12orf57, CD3E, RIPOR2, PPP2R5C, FXYD5, RPS18, RPLP0, RPS4Y1, RPL36A, RPS4X, ARHGDIB, SYNE2, RPL14, CLEC2D, RAC2, RPL35A, GIMAP7, IKZF1, ODF2L, CD2
